Source: Rummagene, which extracts columns of genes from supplementary tables. Genes are given as human symbols even where the study used another organism, and not in the table's order.

Genes (8): CDH11, COL1A1, COL1A2, COL5A1, FAP, SPARC, SULF1, THY1
Column: 41598_2025_90025_MOESM2_ESM.docx-0-Primer

Paper: PMC11829992
